Gene lists read by software from the paper's tables and supplementary files (Rummagene). Names were converted to human gene symbols, whatever the organism studied; row order is not kept.

Genes (8): ACAN, BMP4, COL1A1, COL2A1, GAPDH, IBSP, RUNX2, SOX9
Column: v1.xml-Table_1-Gene

Paper: PMC9588307
